Paper: PMC8919083
Source: Rummagene, which extracts columns of genes from supplementary tables. Genes are given as human symbols even where the study used another organism, and not in the table's order.

Column: Table_4.xlsx-Sheet1-gene_name_human
Caption: in a total of 371 candidate proteins with a potential PTS1 (Supplementary Tables S3, **S4**)  Danio rerio predicted novel PTS1 proteins and PTS1 conservation in humans and goldfish  Click here for additional data file
Genes (199): TRIO, REPS1, GLIS1, SCN2A, SARDH, USP22, CPEB4, DOCK4, RAPGEF2, COA6, RBL1, GCNT3, CA5A, NR2F6, ARHGAP4, ALG6, ABHD18, DPP3, MAPK8IP1, C16orf46, BICRA, FCHO1, CIAO2B, CIDEA, ABTB2, GRHL1, LMO4, GNA15, WDTC1, NIT1, TCF7L2, ARHGAP22, DALRD3, KCTD2, TTN, PFKFB4, TCF12, CASP3, CAMTA1, TBX2, PPOX, GRN, MTMR1, PTPRJ, RAPH1, ODF2, TIPE2, SCIN, SNX4, STMN2, DCXR, CALCOCO2, MEPCE, CDPF1, FHOD3, CAMK1, PGLS, CDCA4, FLT4, ZEB2, ODAD3, TNIP2, HOXA4, DNAH9, SPATA17, EFCAB7, SGTA, DRC5, INAVA, KLHL7, RAPGEFL1, STAT6, OLFM1, MEOX2, ARID1A, C4B, AKAP8L, RFX2, FDFT1, PLCG1, MATN3, TRIM69, BUD23, ARHGAP10, DNAJA1, RHOA, GTPBP3, SCG3, TEN1, EEF1B2, LDB3, ASB2, KCTD5, FARS2, SLTM, PUSL1, LIPI, STAM, ME1, SNX12, TNK2, PCYT2, CREBZF, ASMTL, COX6B2, CSNK2A2, MAPKBP1, TBKBP1, MEGF8, LSM14B, RTKN, SUCO, BABAM2, SLIT2, HP1BP3, PSMG1, MXD1, MLIP, CACNB4, FKBP1A, OTUD7B, RPS6KA4, MACROD1, SSH2, GGA3, UFM1, PIM2, FABP7, DGUOK, RAB18, AQR, CCDC87, FOS, SLIT3, EEF1D, TES, USP3, TTL, RBM25, CDC5L, TBXT, HOXB4, SSX2IP, CLUH, EFCC1, STAT1, REM2, AMER1, GCK, NELFE, TOM1, SMYD4, GIPC3, SPRTN, THBS2, RIMBP2, TOMM22, ATP23, HTR1E, NPHP1, PLEKHD1, E2F4, IFIT5, NAV3, NUTF2, ATOSB, NHERF4, SPATA1, PBX4, TRIM47, RGS11, JMJD7, NIBAN2, CENPA, SPATA18, PEAK3, NAV2, ANAPC5, SH2D4B, HOXB1, CFAP45, KLHL41, ITPRIP, NARS2, TPM4, HAPLN1, FTCDNL1, FDX1, NUF2, OR7C1, NUP93, BIRC5, DNAH6, PUS1, TINF2, RABL6, CHUK, DMTN, BAZ1A
